Source: Rummagene, which extracts columns of genes from supplementary tables. Genes are given as human symbols even where the study used another organism, and not in the table's order.

Genes (7): AWAT2, DGAT2L6, ENY2, FBXO8, NSL1, OSTC, SDHAF3
Column: 41598_2021_81724_MOESM2_ESM.xlsx-Danube_coast-Sample; 41598_2021_81724_MOESM1_ESM.docx-2-Sample
Caption: Supplementary Information

Paper: PMC7820245
